Paper: PMC10686993
Gene lists read by software from the paper's tables and supplementary files (Rummagene). Names were converted to human gene symbols, whatever the organism studied; row order is not kept.

Column: 41467_2023_43383_MOESM4_ESM.xlsx-candidate_loci-Unnamed_2
Caption: Of the **1**  Supplementary Data 1
Genes (64): E2F2, MGLL, EPAS1, MARF1, PRKN, RAB3A, PODXL, SUN1, HEG1, SCYL1, PALM2AKAP2, NFASC, HDAC9, WDFY2, RREB1, TESC, NR3C2, ERBB2, NCOA1, MLIP, DOCK9, OS9, BRD9, SSBP3, WNK2, KDM6B, MYZAP, UVRAG, SIK3, RBM20, GPC1, MED24, CCNF, WWP2, XAF1, SP100, GSTM1, PRKAG2, GMPR, DUS2, STX8, WLS, ATG4B, WDTC1, CNTN2, ABCG2, TLN1, ADPRS, ORC3, ACSL5, ELK3, GRB2, UBE2O, CLSTN3, NACC2, MTOR, RPTOR, PPM1L, WDR91, PREX2, GFRA1, HCLS1, DCTN3, GHR
